Paper: PMC11364272
Gene lists read by software from the paper's tables and supplementary files (Rummagene). Names were converted to human gene symbols, whatever the organism studied; row order is not kept.

Column: mmc1.pdf-7-SAT2
Genes (6): GPX4, IREB2, PRNP, SLC39A14, TP53, VDAC2
